Paper: PMC11217290
Source: Rummagene, which extracts columns of genes from supplementary tables. Genes are given as human symbols even where the study used another organism, and not in the table's order.

Column: 41698_2024_608_MOESM1_ESM.pdf-8-Gr1
Genes (10): CCR2, IL4, PTPRC, CD27, MRC1, CD69, IL7R, CD86, ICOS, CXCR5
